Paper: PMC4840345
Source: Rummagene, which extracts columns of genes from supplementary tables. Genes are given as human symbols even where the study used another organism, and not in the table's order.

Column: srep24922-s3.xls-Sheet1-RNABP
Caption: Supplementary Data 4
Genes (30): ACO1, EIF4B, ELAVL1, ELAVL2, FUS, HNRNPA1, IGF2BP1, KHDRBS3, KHSRP, MBNL1, NONO, NOVA2, NUCLEOLIN, PABPC1, PTBP1, QKI, RBFOX1, RBM4, RBMX, RBMY1A1, SNRPA, SRSF1, SRSF10, SRSF2, SRSF7, SRSF9, YBX1, YTHDC1, ZFP36, ZRANB2
